Paper: PMC9833827
Source: Rummagene, which extracts columns of genes from supplementary tables. Genes are given as human symbols even where the study used another organism, and not in the table's order.

Column: elife-81290-fig3-data1.csv--Unnamed_0
Caption: upregulation of pathways involved in cell differentiation of chondrocytes and osteoblasts (Figure 3A,B and **Figure 3—source data 1**)  Gene expression analysis (Z-scores) for 164 genes related to bone development
Genes (163): ABI1, ACHE, ACKR3, ACKR4, ACTN3, ADAMTS7, AFF3, AGTR1, ALPL, ALX3, ALX4, ANKRD1, ATP1A3, ATP2B1, ATP2B4, ATP6AP2, B2M, BMP4, BMP8B, CACNA1G, CACNA2D4, CAPN3, CCL28, CDH3, CDK6, CEBPA, CIB1, CLDN1, CLIC2, CMKLR1, CYBRD1, CYP26B1, DLL3, DLX2, EFNB1, EPB41L5, EPHA2, ERBB4, F2R, FASN, FBN2, FGF5, FGFR1, FKBP1A, FOS, FOXC1, FOXC2, FOXE3, FOXO1, FST, FSTL3, FUT8, FZD2, FZD9, GBX2, GDF5, GLI2, GNAQ, GPER1, HDAC4, HES5, HES6, HIVEP1, HMGA2, HOXD9, HTRA1, IGF1, ISG15, ITGA3, ITGA4, ITGA7, JAG1, JAG2, JUNB, KIAA1217, LAMA5, LFNG, LGR5, LHX2, LIMD1, LOXL2, LOXL3, LRP5, LRRC17, MAD2L2, MAF, MAPK1, MAPK11, MCOLN3, MDK, MEOX2, MMP13, MMP2, MSX2, NBL1, NCOA4, NEO1, NME2, NOCT, NOS1, NOTCH1, NUBP1, P2RY1, PAM16, PARP4, PDGFA, PDK4, PIK3C2B, PIK3R3, PLCB1, PLCE1, PRKX, PTGER4, PTGS2, RARB, RDH14, RELN, RGN, ROBO1, RSPO2, S1PR1, SCAND3, SCN5A, SEMA4C, SEMA4D, SFRP2, SH2B3, SLC24A3, SLC25A25, SLC25A28, SLC31A2, SLC7A11, SLC9A9, SLC9B2, SMO, SOX11, SOX2, SOX6, SPINT1, SPINT2, SPRED1, SRF, SRGN, STEAP1, STEAP2, TBX2, TFAP2A, TGFB2, TMBIM6, TNNC1, TP53, TRAPPC2, TRPA1, TRPC3, TRPV3, TTC7A, TWIST1, UBB, VSTM2A, WNT2B, WNT5A, XYLT1, ZFHX3
